Paper: PMC10314051
Source: Rummagene, which extracts columns of genes from supplementary tables. Genes are given as human symbols even where the study used another organism, and not in the table's order.

Column: gutjnl-2022-327608supp006.xlsx-Vimentin_ANOVA_between_types-Gene; gutjnl-2022-327608supp005.xlsx-PanCK_ANOVA_between_types-Gene
Genes (1815): A2M, ABCB1, ABCF1, ABL1, ACOT12, ACSF3, ACTA2, ACTB, ACTR3B, ACVR1B, ACVR1C, ACVR2A, ACY1, ADA, ADAM12, ADGRE1, ADH1A, ADH1B, ADH1C, ADH4, ADH6, ADM, ADORA2A, AFDN, AICDA, AIRE, AKAP1, AKR1C4, AKT1, AKT2, AKT3, ALCAM, ALDOA, ALDOC, ALK, ALKBH2, ALKBH3, AMBP, AMER1, AMH, ANGPT1, ANGPT2, ANGPTL4, ANKRD28, ANLN, ANP32B, ANXA1, APC, APH1B, API5, APLNR, APOA1, APOA2, APOA4, APOB, APOC2, APOC3, APOE, APOL6, APOM, APP, AQP9, AR, AREG, ARG1, ARG2, ARID1A, ARID1B, ARID2, ARMH3, ARNT, ARNT2, ASCL1, ASL, ASNS, ASPA, ASPG, ASPNAT, ASXL1, ATF1, ATF2, ATF3, ATG10, ATG12, ATG16L1, ATG5, ATG7, ATM, ATOX1, ATP11C, ATP2A2, ATP5F1D, ATP5ME, ATR, ATRX, AURKA, AURKB, AXIN1, AXIN2, AXL, B2M, BAD, BAG1, BAGE, BAIAP3, BAMBI, BAP1, BATF, BATF3, BAX, BBC3, BBS1, BCAT1, BCL10, BCL2, BCL2A1, BCL2L1, BCL6, BCL6B, BCOR, BDNF, BID, BIRC3, BIRC5, BIRC7, BLK, BLM, BLNK, BLVRA, BMI1, BMP2, BMP4, BMP5, BMP6, BMP7, BMP8A, BMPR1B, BNIP3, BNIP3L, BRAF, BRCA1, BRCA2, BRD2, BRD3, BRD4, BRD7, BRIP1, BST1, BST2, BTK, BTLA, C1QA, C1QB, C1QBP, C1R, C1S, C2, C3, C3AR1, C4BPA, C5, C5AR1, C6, C7, C8A, C8B, C8G, C9, CACNA1C, CACNA1D, CACNA1E, CACNA1G, CACNA1H, CACNA2D1, CACNA2D2, CACNA2D3, CACNA2D4, CACNB2, CACNB3, CACNB4, CACNG1, CACNG4, CACNG6, CALML3, CALML5, CALML6, CAMK2B, CAMP, CAPN2, CARD11, CARD9, CASP1, CASP10, CASP12, CASP3, CASP7, CASP8, CASP9, CBL, CBLC, CCL1, CCL11, CCL13, CCL14, CCL15, CCL16, CCL17, CCL18, CCL19, CCL2, CCL20, CCL21, CCL22, CCL23, CCL24, CCL25, CCL26, CCL27, CCL28, CCL3, CCL3L1, CCL4, CCL5, CCL7, CCL8, CCNA1, CCNA2, CCNB1, CCNB3, CCND1, CCND2, CCND3, CCNE1, CCNE2, CCNO, CCR1, CCR2, CCR3, CCR4, CCR5, CCR6, CCR7, CCR9, CCRL2, CD14, CD160, CD163, CD164, CD180, CD19, CD1A, CD1B, CD1C, CD1D, CD1E, CD2, CD200, CD207, CD209, CD22, CD24, CD244, CD247, CD27, CD274, CD276, CD28, CD300A, CD33, CD34, CD36, CD37, CD38, CD3D, CD3E, CD3G, CD4, CD40, CD40LG, CD44, CD46, CD47, CD48, CD5, CD53, CD55, CD58, CD59, CD6, CD63, CD68, CD69, CD7, CD70, CD74, CD79A, CD79B, CD80, CD81, CD83, CD84, CD86, CD8A, CD8B, CD9, CD96, CD99, CDC14A, CDC14B, CDC20, CDC25A, CDC25B, CDC25C, CDC6, CDC7, CDH1, CDH11, CDH2, CDH3, CDH5, CDK1, CDK2, CDK4, CDK6, CDKN1A, CDKN1B, CDKN1C, CDKN2A, CDKN2B, CDKN2C, CDKN2D, CEACAM1, CEACAM3, CEACAM6, CEACAM8, CEBPA, CEBPB, CEBPE, CENPF, CEP55, CES3, CFB, CFD, CFI, CFP, CGAS, CHAD, CHEK1, CHEK2, CHIT1, CHUK, CIC, CKLF, CLCF1, CLEC14A, CLEC4A, CLEC4C, CLEC4E, CLEC5A, CLEC6A, CLEC7A, CLU, CMA1, CMKLR1, CMTM4, CMTM6, CNOT2, CNTFR, COL11A1, COL11A2, COL17A1, COL1A1, COL1A2, COL24A1, COL27A1, COL2A1, COL3A1, COL4A3, COL4A4, COL4A5, COL4A6, COL5A1, COL5A2, COL6A3, COL6A6, COLEC12, COMP, COX4I1, COX5B, COX6A1, COX6B1, COXFA4L2, CPA3, CPSF7, CR1, CR2, CRABP2, CREB1, CREB3L1, CREB3L3, CREB3L4, CREB5, CREBBP, CRLF2, CRP, CSF1, CSF1R, CSF2, CSF2RB, CSF3, CSF3R, CST2, CT45A1, CTAG1B, CTAGE1, CTCFL, CTLA4, CTNNB1, CTSG, CTSH, CTSL, CTSS, CTSW, CUL1, CX3CL1, CX3CR1, CXADR, CXCL1, CXCL10, CXCL11, CXCL12, CXCL13, CXCL14, CXCL16, CXCL2, CXCL3, CXCL5, CXCL6, CXCL8, CXCL9, CXCR1, CXCR2, CXCR3, CXCR4, CXCR5, CXCR6, CXXC4, CXXC5, CYBB, CYFIP2, CYLD, CYP19A1, CYP4A11, CYP4A22, CYP8B1, DAB2, DACH2, DAXX, DDB2, DDIT3, DDIT4, DDX43, DEFB1, DEFB134, DEPTOR, DGLUCY, DIPK2B, DKK1, DKK2, DKK4, DLL1, DLL3, DLL4, DMBT1, DNAJC14, DNMT1, DNMT3A, DOCK9, DPP4, DSC3, DSP, DST, DTX1, DTX3, DTX3L, DTX4, DUOX1, DUSP1, DUSP10, DUSP2, DUSP4, DUSP5, DUSP6, DUSP8, E2F1, E2F3, E2F4, E2F5, EBI3, ECSIT, EDN1, EFNA1, EFNA2, EFNA3, EFNA5, EGF, EGFR, EGR1, EGR2, EHHADH, EIF2AK2, EIF2B4, EIF4EBP1, EIF5AL1, ELANE, ELK1, ELMO1, ELOB, ENDOG, ENG, ENO1, ENTPD1, EOMES, EP300, EPCAM, EPHA2, EPM2AIP1, EPO, EPOR, ERBB2, ERCC2, ERCC3, ERCC6, ERG, ERO1A, ESR1, ESR2, ETS1, ETS2, ETV1, ETV4, ETV7, EWSR1, EXO1, EYA1, EZH2, F12, F13A1, F2RL1, FAAP24, FADD, FAM124B, FANCA, FANCB, FANCC, FANCE, FANCF, FANCG, FANCL, FAP, FAS, FASLG, FBP1, FBXW7, FCAR, FCER1A, FCER1G, FCER2, FCGR1A, FCGR2A, FCGR2B, FCGR3A, FCGR3B, FCGRT, FCN1, FCRL2, FEN1, FEZ1, FGF1, FGF10, FGF11, FGF12, FGF13, FGF14, FGF16, FGF17, FGF18, FGF19, FGF2, FGF20, FGF21, FGF22, FGF23, FGF3, FGF4, FGF5, FGF6, FGF7, FGF8, FGF9, FGFR1, FGFR2, FGFR3, FGFR4, FH, FLG, FLNA, FLNB, FLNC, FLT1, FLT3, FLT3LG, FN1, FOLH1, FOS, FOSL1, FOXA1, FOXA2, FOXC1, FOXJ1, FOXL2, FOXM1, FOXO4, FOXP3, FPR1, FPR2, FPR3, FST, FSTL3, FUBP1, FUT4, FUT5, FUT7, FUT8, FYN, FZD1, FZD10, FZD2, FZD3, FZD4, FZD5, FZD6, FZD7, FZD8, FZD9, G6PD, GABPA, GADD45A, GADD45B, GADD45G, GADL1, GAGE1, GAS1, GATA1, GATA2, GATA3, GBP1, GBP2, GBP4, GDF15, GDF6, GHR, GIMAP4, GIMAP6, GLI1, GLI3, GLS, GLUD1, GLUL, GMIP, GNA11, GNAQ, GNAS, GNG12, GNG4, GNG7, GNGT1, GNLY, GOT1, GOT2, GPC4, GPI, GPR160, GPSM3, GPT, GPX1, GPX4, GRB2, GRB7, GRIA3, GRIN1, GRIN2A, GRIN2B, GSK3B, GTF2H3, GTF3C1, GUSB, GZMA, GZMB, GZMH, GZMK, GZMM, H2AX, H3-3A, H3-5, H3C10, H3C2, H3C8, HACD2, HAMP, HAVCR2, HCK, HDAC1, HDAC10, HDAC11, HDAC2, HDAC3, HDAC4, HDAC5, HDAC6, HDC, HELLS, HERC6, HES1, HES5, HEY1, HGF, HHEX, HHIP, HIF1A, HK1, HK2, HLA-A, HLA-B, HLA-C, HLA-DMA, HLA-DMB, HLA-DOA, HLA-DOB, HLA-DPA1, HLA-DPB1, HLA-DQA1, HLA-DQA2, HLA-DQB1, HLA-DRA, HLA-DRB3, HLA-DRB4, HLA-DRB5, HLA-E, HLA-F, HLA-G, HMGA1, HMGA2, HMGB1, HMGN5, HNF1A, HOXA10, HOXA11, HOXA9, HPGD, HPRT1, HRAS, HSD11B1, HSD17B8, HSP90B1, HSPA1A, HSPA2, HSPA6, HSPB1, IBSP, ICAM1, ICAM2, ICAM3, ICAM4, ICAM5, ICOS, ICOSLG, ID1, ID2, ID4, IDH1, IDH2, IDO1, IER3, IFI16, IFI27, IFI35, IFI6, IFIH1, IFIT1, IFIT2, IFIT3, IFITM1, IFITM2, IFNA1, IFNA17, IFNA2, IFNA7, IFNA8, IFNAR1, IFNAR2, IFNB1, IFNG, IFNGR1, IFNGR2, IFNL1, IFNL2, IFT70A, IGF1, IGF1R, IGF2R, IGFBP3, IGLL1, IHH, IKBKB, IKBKE, IKBKG, IL10, IL10RA, IL11, IL11RA, IL12A, IL12B, IL12RB1, IL12RB2, IL13, IL13RA1, IL13RA2, IL15, IL15RA, IL16, IL17A, IL17B, IL17F, IL17RA, IL17RB, IL18, IL18R1, IL18RAP, IL19, IL1A, IL1B, IL1R1, IL1R2, IL1RAP, IL1RAPL2, IL1RN, IL2, IL20RA, IL20RB, IL21, IL21R, IL22, IL22RA1, IL22RA2, IL23A, IL23R, IL24, IL25, IL26, IL27, IL2RA, IL2RB, IL2RG, IL3, IL32, IL33, IL33R, IL34, IL36R, IL3RA, IL4, IL4R, IL5, IL5RA, IL6, IL6R, IL6ST, IL7, IL7R, IL9, ILF3, INHBA, INHBB, INPP5D, IRAK1, IRAK2, IRAK3, IRAK4, IRF1, IRF2, IRF3, IRF4, IRF5, IRF7, IRF8, IRF9, IRGM, IRS1, ISG15, ISG20, ITCH, ITGA1, ITGA2, ITGA2B, ITGA3, ITGA4, ITGA5, ITGA6, ITGA7, ITGA8, ITGA9, ITGAE, ITGAL, ITGAM, ITGAV, ITGAX, ITGB1, ITGB2, ITGB3, ITGB4, ITGB6, ITGB7, ITGB8, ITK, ITPK1, JADE1, JAG1, JAG2, JAK1, JAK2, JAK3, JAM3, JAML, JUN, JUNB, JUP, KAT2B, KBTBD8, KDM5C, KDM6A, KDR, KEAP1, KIF2C, KIR2DL1, KIR2DS2, KIR2DS3, KIR3DL2, KIT, KITLG, KLF4, KLRB1, KLRC1, KLRC2, KLRD1, KLRF1, KLRG1, KLRK1, KMT2C, KMT2D, KRAS, KRT1, KRT10, KRT14, KRT17, KRT18, KRT19, KRT5, KRT6B, KRT7, KYAT1, L1CAM, LAG3, LAIR1, LAIR2, LAMA1, LAMA3, LAMA5, LAMB3, LAMB4, LAMC2, LAMC3, LAMP1, LAMP2, LAMP3, LAT, LBP, LCK, LCN2, LCOR, LCP1, LDHA, LDHB, LEF1, LEFTY1, LEFTY2, LEP, LEPR, LFNG, LGALS3, LGALS9, LGR5, LIF, LIFR, LIG4, LILRA1, LILRA3, LILRA4, LILRA5, LILRB1, LILRB2, LILRB3, LILRB4, LOXL2, LRP1, LRP2, LRP5, LRP6, LRRC32, LRRN3, LTA, LTB, LTBP1, LTBR, LTF, LTK, LY6E, LY86, LY9, LY96, LYN, LYZ, MAD2L2, MAF, MAGEA1, MAGEA12, MAGEA3, MAGEA4, MAGEB2, MAGEC1, MAGEC2, MAML2, MAP2K1, MAP2K2, MAP2K4, MAP2K6, MAP3K1, MAP3K12, MAP3K13, MAP3K14, MAP3K20, MAP3K5, MAP3K7, MAP3K8, MAP4K2, MAPK1, MAPK10, MAPK11, MAPK12, MAPK14, MAPK3, MAPK8, MAPK8IP1, MAPK8IP2, MAPK9, MAPKAPK2, MAPT, MARCO, MASP1, MASP2, MAVS, MBL2, MBNL1, MBNL3, MCAM, MCAT, MCL1, MCM2, MCM4, MCM5, MCM7, MDC1, MDM2, MDM4, ME2, MECOM, MED12, MEF2C, MEFV, MELK, MEN1, MERTK, MET, MFGE8, MFNG, MGMT, MIA, MIB1, MICA, MICB, MIF, MKI67, MLANA, MLF1, MLH1, MLLT3, MLPH, MME, MMP1, MMP11, MMP3, MMP7, MMP9, MMRN2, MNAT1, MNX1, MPL, MPO, MPPED1, MR1, MRC1, MRE11, MRM2, MRPL19, MS4A1, MS4A2, MS4A4A, MS4A6A, MSH2, MSH6, MSR1, MSRB2, MST1R, MTF1, MTF2, MTOR, MUC1, MUC4, MUTYH, MX1, MXI1, MYB, MYBL2, MYC, MYCN, MYCT1, MYD88, NAALAD2, NANOG, NASP, NAT1, NBN, NCAM1, NCF4, NCOR1, NCOR2, NCR1, NDC1, NDC80, NDUFA1, NDUFA11, NDUFA12, NDUFA13, NDUFA2, NDUFA3, NDUFA6, NDUFA7, NDUFB1, NDUFB10, NDUFB11, NDUFB4, NDUFB7, NDUFB8, NDUFS7, NDUFS8, NECTIN1, NECTIN2, NEFL, NEIL1, NF1, NF2, NFAM1, NFATC1, NFATC2, NFATC3, NFATC4, NFE2L2, NFIL3, NFKB1, NFKB2, NFKBIA, NFKBIE, NFKBIZ, NGF, NGFR, NID2, NKD1, NKG7, NKX2-1, NKX3-1, NLRC5, NLRP3, NOD1, NOD2, NODAL, NOG, NOS1, NOS2, NOS3, NOTCH1, NOTCH2, NOTCH3, NOX1, NPM1, NPM2, NR3C1, NR4A1, NR4A3, NRAS, NRDE2, NRP1, NSD1, NSD2, NSD3, NT5E, NTF3, NTHL1, NTRK1, NTRK2, NUF2, NUMBL, NUP107, NUPR1, OAS1, OAS2, OAS3, OASL, OAT, OAZ1, OLFML2B, OLR1, OPN3, ORC6, OSM, OTC, OTOA, P2RY13, P4HA1, P4HA2, PAK3, PAK5, PALMD, PARP12, PARP4, PARP9, PASD1, PAX3, PAX5, PAX8, PBK, PBRM1, PBX1, PBX3, PC, PCK1, PCK2, PCNA, PDCD1, PDCD1LG2, PDGFA, PDGFB, PDGFC, PDGFD, PDGFRA, PDGFRB, PDK1, PDPN, PDZK1IP1, PEBP1, PECAM1, PF4, PFKFB3, PFKM, PGF, PGM2, PGPEP1, PGR, PHF6, PHGDH, PIAS4, PIK3CA, PIK3CB, PIK3CD, PIK3CG, PIK3R1, PIK3R2, PIK3R3, PIK3R5, PIM1, PIN1, PITX2, PKM, PKMYT1, PKP3, PLA1A, PLA2G10, PLA2G1B, PLA2G2A, PLA2G3, PLA2G4A, PLA2G4C, PLA2G4E, PLA2G4F, PLA2G5, PLA2G6, PLAT, PLAU, PLAUR, PLCB1, PLCB4, PLCE1, PLCG2, PLD1, PLK1, PLOD2, PMAIP1, PMCH, PMEL, PML, PMS2, PNMA1, PNOC, POLB, POLD1, POLD4, POLE2, POLR1B, POLR1G, POLR2A, POLR2D, POLR2H, POLR2J, POU2AF1, POU2F2, POU5F1, PPARG, PPARGC1A, PPARGC1B, PPBP, PPL, PPP2CB, PPP2R1A, PPP2R2B, PPP2R2C, PPP2R3A, PPP3CA, PPP3CB, PPP3CC, PPP3R1, PPP3R2, PRAME, PRC1, PRDM1, PRDX5, PRF1, PRG2, PRKAA2, PRKACA, PRKACB, PRKACG, PRKAR1B, PRKAR2A, PRKAR2B, PRKCA, PRKCB, PRKCD, PRKCE, PRKCG, PRKDC, PRKX, PRL, PRLR, PRM1, PRMT8, PROM1, PRR5, PRUNE1, PSAT1, PSEN1, PSEN2, PSMB10, PSMB2, PSMB5, PSMB7, PSMB8, PSMB9, PSMC4, PSMD7, PSPH, PTCD2, PTCH1, PTCRA, PTEN, PTGDR2, PTGER4, PTGS2, PTPN11, PTPN5, PTPRC, PTPRR, PTTG1, PTTG2, PUM1, PURA, PVR, PVRIG, PYCARD, PYCR1, PYCR2, PYCR3, RAB7A, RAC1, RAC2, RAC3, RAD21, RAD50, RAD51, RAD51C, RAD52, RAF1, RAG1, RANBP2, RASA4, RASAL1, RASGRF1, RASGRF2, RASGRP1, RASGRP2, RB1, RBL2, RBP4, RBX1, REL, RELA, RELB, RELN, REN, REPS1, RET, RFC3, RFC4, RGMB, RHOA, RHOB, RICTOR, RIGI, RIMKLA, RIMKLB, RIN1, RIPK1, RIPK2, RIPK3, RNF43, RNLS, ROBO4, ROCK1, ROPN1, ROR2, RORA, RORC, RPA3, RPL23, RPL7A, RPLP0, RPS27A, RPS6, RPS6KA5, RPS6KA6, RPS6KB1, RPTOR, RRAD, RRAS2, RRM2, RSAD2, RUNX1, RUNX1T1, RUNX3, RXRG, RYBP, S100A12, S100A7, S100A8, S100A9, S100B, SAA1, SAMD9, SAMSN1, SBNO2, SDHA, SELE, SELENOK, SELL, SELP, SELPLG, SEMG1, SERINC1, SERINC2, SERINC3, SERINC5, SERPINA1, SERPINB2, SERPINB5, SERPING1, SERPINH1, SETBP1, SETD2, SF3A1, SF3B1, SFN, SFRP1, SFRP2, SFRP4, SFXN1, SGK1, SGK2, SH2B2, SH2D1A, SH2D1B, SHC1, SHC2, SHC3, SHC4, SIGIRR, SIGLEC1, SIGLEC5, SIGLEC8, SIN3A, SIRPA, SIRPB2, SIRT4, SIX1, SKP1, SKP2, SLAMF1, SLAMF6, SLAMF7, SLC11A1, SLC16A1, SLC16A2, SLC1A5, SLC25A1, SLC2A1, SLC39A6, SLC7A5, SMAD2, SMAD3, SMAD4, SMAD5, SMAD9, SMAP1, SMARCA4, SMARCB1, SMC1A, SMC1B, SMC3, SMO, SMPD3, SNAI1, SNAI2, SNCA, SOCS1, SOCS2, SOCS3, SOD1, SOD2, SOS1, SOS2, SOST, SOX10, SOX11, SOX17, SOX2, SOX9, SP1, SPA17, SPACA3, SPANXB1, SPIB, SPINK1, SPINK5, SPN, SPO11, SPOP, SPP1, SPRED1, SPRY1, SPRY2, SPRY4, SRD5A2, SREBF1, SRP54, SRR, SRSF2, SSX1, SSX4, ST6GAL1, STAG2, STAT1, STAT2, STAT3, STAT4, STAT5B, STAT6, STC1, STING1, STK11, STK11IP, STMN1, SUV39H2, SYCP1, SYK, SYT17, TAB1, TACSTD2, TAF3, TAL1, TANK, TAP1, TAP2, TAPBP, TAPBPL, TARP, TBC1D10B, TBK1, TBL1XR1, TBP, TBX21, TBXAS1, TCF3, TCF7, TCF7L1, TCL1A, TCL1B, TDO2, TECR, TERT, TET2, TFDP1, TFE3, TFEB, TFRC, TGFB1, TGFB2, TGFB3, TGFBR1, TGFBR2, THBD, THBS1, THBS4, THEM4, THY1, TIAM1, TICAM1, TICAM2, TIE1, TIGIT, TIRAP, TLK2, TLR1, TLR10, TLR2, TLR3, TLR4, TLR5, TLR6, TLR7, TLR8, TLR9, TLX1, TMEFF2, TMEM140, TMEM163, TMEM45B, TMPRSS2, TMUB2, TNC, TNF, TNFAIP3, TNFAIP6, TNFRSF10A, TNFRSF10B, TNFRSF10C, TNFRSF10D, TNFRSF11A, TNFRSF11B, TNFRSF12A, TNFRSF13B, TNFRSF13C, TNFRSF14, TNFRSF17, TNFRSF18, TNFRSF1A, TNFRSF1B, TNFRSF25, TNFRSF4, TNFRSF8, TNFRSF9, TNFSF10, TNFSF11, TNFSF12, TNFSF13, TNFSF13B, TNFSF14, TNFSF15, TNFSF18, TNFSF4, TNFSF8, TNFSF9, TNKS, TNN, TNR, TOLLIP, TOP2A, TOX, TP53, TP73, TPI1, TPM1, TPM4, TPO, TPR, TPSB2, TPTE, TRAF1, TRAF2, TRAF3, TRAF6, TRAF7, TRAT1, TREM1, TREM2, TRIM21, TSC1, TSHR, TSLP, TSPAN7, TTK, TTPA, TTR, TUBB, TWF1, TWIST1, TWIST2, TXK, TXN2, TXNIP, TYK2, TYMP, TYMS, U2AF1, UBA7, UBB, UBC, UBE2C, UBE2T, ULBP2, UQCR10, UQCR11, UQCRQ, USP9Y, UTY, VCAM1, VCAN, VEGFA, VEGFB, VEGFC, VEGFD, VHL, VSIR, VTCN1, WDR76, WEE1, WIF1, WIPF1, WNT10A, WNT10B, WNT11, WNT16, WNT2, WNT2B, WNT3, WNT3A, WNT4, WNT5A, WNT5B, WNT6, WNT7A, WNT7B, WRN, WT1, XCL1, XCL2, XCR1, XPA, XRCC4, YTHDF2, ZAP70, ZBTB16, ZBTB20, ZBTB32, ZC3H12A, ZEB1, ZEB2, ZIC2, ZNF205

Column: gutjnl-2022-327608supp004.xlsx-Sheet1-Target
Genes (21): B3GAT1, CD14, CD163, CD274, CD38, CD4, CD68, CD7, ENTPD1, FOXP3, FUT4, HAVCR2, ICOS, IDO1, ITGAE, MSR1, NCAM1, PDPN, PECAM1, TGFB1, VSIR
